Paper: PMC10786400
Source: Rummagene, which extracts columns of genes from supplementary tables. Genes are given as human symbols even where the study used another organism, and not in the table's order.

Column: ppat.1011893.s002.xlsx-Figure_2B-IL-4
Caption: **S2 Data**  Excel spreadsheet containing, in separate sheets, the underlying numerical data and statistical analysis for Figs 1B, 1C, 1E, 1F, 1G, 2A, 2B, 3, 4B, 4C, 4D, 4E, 4F, 4G, 5A, 5B, 5C, 5D, 5E, 6A, 6B, 6C, 6D, 8A, 8B, 8C, 8D, 9A, 9B, 9C, 9D, 10A, 10B, 10C, 10D, 10E, 10F, 10G, 10H, 11A, 11B, 11C, S1A, S1B, S1C, S1D, S2A, S2B, S2C, and S2D.(XLSX)  Click here for additional data file
Genes (6): IL10 IL13 IL17A IL2 IL5 IL6
